Gene lists read by software from the paper's tables and supplementary files (Rummagene). Names were converted to human gene symbols, whatever the organism studied; row order is not kept.

Genes (13): MT-ND4L MT-ATP8 MT-CO3 MT-ND3 MT-CO2 MT-ND2 NR4A2 MT-CO1 MT-ATP6 MT-ND5 MT-CYB MT-ND4 MT-ND1
Column: CTM2-14-e1523-s004.xlsx-BOT-Genes
Caption: All mtDNA mutations were subsequently annotated by ANNOVAR software. 3**4**  Supporting Information  Click here for additional data file

Genes (10): MT-ATP6 MT-CO2 NR4A2 MT-ND4 MT-ND3 MT-CO1 MT-ND1 MT-CO3 MT-CYB MT-ND5
Column: CTM2-14-e1523-s004.xlsx-NOR-Genes
Caption: All mtDNA mutations were subsequently annotated by ANNOVAR software. 3**4**  Supporting Information  Click here for additional data file

Paper: PMC10775184
